Paper: PMC9872035 (part 3 of 4)
Source: Rummagene, which extracts columns of genes from supplementary tables. Genes are given as human symbols even where the study used another organism, and not in the table's order.

Column: Table5.XLSX-hsa-miR-203-Gene_Symbol
Caption: Click here for additional data file
Genes (672): AADAC, ABCE1, ABHD18, ABLIM3, ACKR2, ACO2, ACSL1, ACVR2A, ADAM12, ADAM2, ADAM23, ADAMTS15, ADAMTS17, ADAMTS5, ADAMTS6, ADGRG2, ADGRG6, ADGRL3, ADK, ADPGK, AFAP1L2, AFDN, AFF4, AGK, AHR, AKAP7, ALG5, ALOX15, AMFR, ANKRD44, ANKRD52, ANKS1B, ANTXR2, ANXA4, AP1G1, APBB2, APOOL, APPL1, AQP4, ARFGEF3, ARHGAP12, ARHGAP32, ARHGAP42, ATF2, ATF6, ATG14, ATP10D, ATP2B1, ATP2C1, ATP5MC3, ATP5MG, B3GALT2, B3GNT5, B9D1, BACH2, BANF1, BBOF1, BBX, BCCIP, BCHE, BCL2L11, BCL7A, BCLAF3, BPIFB2, C11orf68, C11orf91, C2orf80, C4orf33, C6orf118, C9orf152, CA12, CAB39, CACNA1E, CADM2, CALML4, CAMK4, CAMTA1, CASK, CASP1, CBL, CBLB, CBLL1, CBX3, CBX8, CCDC186, CCDC50, CCNC, CCNJ, CCR1, CCR5, CCZ1, CCZ1B, CD164, CDH10, CDK13, CDK14, CDK5RAP2, CDYL2, CEP120, CEP162, CEP43, CFAP43, CFAP90, CFAP91, CFAP97, CHD2, CHERP, CIBAR1, CLEC7A, CLHC1, CLOCK, CLSTN3, CNNM3, CNOT8, COL14A1, COL17A1, COL21A1, COL4A4, COPS4, COPS7B, COX15, CRACD, CREBRF, CREM, CRISP1, CRLF3, CSGALNACT1, CSN2, CSRNP2, CTCF, CTDSPL2, CTNNA3, CTTNBP2NL, CUL1, DAB2, DACH2, DARS1, DBT, DCAF10, DCN, DCP2, DCPH1, DCX, DDX6, DENND2D, DENND6A, DGKB, DGKH, DGKI, DICER1, DIP2B, DKK2, DLG5, DLX5, DMRT2, DMRTA1, DNAJB14, DNAJC27, DNHD1, DNM1L, DNM3, DPPA4, DPY19L3, DPY19L4, DR1, DRD1, DSC3, DUS1L, DUSP12, DUSP5, DYNC1I1, DYNLT1, E2F3, EBF3, EDRF1, EEF1E1, EGLN1, EGR3, EIF4E, EIF5A2, EIF5AL1, ELAC2, ELAVL4, ELK4, ELL2, ELOVL6, EPHA5, EPYC, ERAP1, ERICH3, ERLIN2, ETS2, ETV1, EXOC2, FAM135B, FAM180A, FAM204A, FAM78B, FAT1, FAT3, FBXL17, FBXO45, FCF1, FDXACB1, FECH, FER, FGD4, FGG, FLRT2, FMN1, FMR1, FOSL2, FOXK1, FRG2, FSD1L, FUBP3, GABARAPL1, GABBR2, GABRA1, GABRA4, GALNT10, GALNT13, GATM, GBE1, GBX2, GET1-SH3BGR, GFM2, GLIS3, GLRB, GLS, GNE, GOLGA8A, GOLGA8B, GPATCH1, GPATCH2L, GPC6, GPHN, GPR155, GPR18, GPR180, GPRC5B, GRHL3, GRPR, GSKIP, GUCY1A2, GXYLT1, HADHB, HCAR2, HCAR3, HCCS, HERC2, HERPUD2, HMGA2, HNRNPL, HNRNPR, HNRNPUL2, HOMER1, HOOK1, HOOK3, HS6ST2, HS6ST3, HSD17B12, HSDL2, HTR2A, HYAL4, HYCC2, HYDIN, ICMT, ID4, IFIT1, IFIT3, IFNA1, IFNA4, IGF2R, IKZF1, IKZF5, IL1A, IL24, IMPG1, INPP1, INSIG1, INSYN2A, INTS14, ITPR2, IVNS1ABP, JMY, JPH1, KAT6A, KAT6B, KATNAL2, KBTBD8, KCNA1, KCNIP4, KCNJ13, KCNQ3, KCTD9, KHDRBS1, KIAA1143, KIF2A, KIFAP3, KITLG, KLHL14, KLHL4, KRT1, KRT20, KRT26, KRT35, KRT85, KYNU, LAMP2, LCOR, LDLRAD4, LIFR, LIN28B, LIN7A, LNX2, LONRF2, LRATD1, LRCH2, LRPAP1, LRRCC1, LRRFIP1, LRRTM2, LSM14A, MACO1, MAP1B, MAP3K1, MAP3K13, MAP3K2, MAPK8, MAPK9, MAPRE1, MAST4, MATR3, MBLAC2, MBNL1, MBNL2, MBNL3, MCTP1, MCTS1, MECP2, MED14, MEF2C, MEMO1, MEX3C, MICAL2, MICU3, MID1, MINDY2, MLIP, MMAA, MMP16, MORF4L1, MORF4L2, MPDZ, MSI2, MTR, MTX3, MYC, MYEF2, MYO5B, MYO5C, NAA25, NAA30, NAA50, NAP1L5, NBEA, NDST3, NEDD4L, NEK2, NEMF, NF1, NFIA, NFIL3, NFYA, NGDN, NIT1, NLK, NOCT, NPAS4, NPY2R, NR1D2, NR2C2, NSD2, NSG1, NSUN7, NUBPL, NUCLEOLIN, NUDT21, NUFIP2, OLFM3, ONECUT2, OPA1, OPN3, OSBPL8, OXGR1, PABPC4L, PANK2, PAPSS2, PAQR3, PARP11, PARPBP, PCDH19, PCDHB7, PCDHGA11, PCLO, PDAP1, PDE4D, PDGFD, PDHA1, PDLIM3, PDPN, PDSS2, PEX5L, PGAP1, PHEX, PHF12, PHF21B, PHF3, PHF6, PHIP, PHLDA1, PIK3CA, PITPNB, PKHD1L1, PLCXD3, PLD1, PLD2, PLEKHS1, PLPP3, PNPLA4, PPA2, PPP1R12A, PRC1, PREX1, PRICKLE2, PRKAA2, PRKAG2, PRKCB, PRKCI, PRKG1, PROM2, PRPF19, PRPS2, PRSS33, PSD3, PSMD5, PSME4, PTAR1, PTCH1, PTP4A1, PTPMT1, PTPN3, PTPN4, PTPN9, PURG, PXDN, PXN, QKI, RAB10, RAB23, RAB27B, RAB3B, RADX, RAG1, RAP1A, RAPGEF1, RASAL2, RASSF6, RBBP5, RBM20, RBM44, RBM47, RCBTB2, RELT, RERG, RFX6, RFX7, RGS21, RICTOR, RIF1, RIPOR2, RNASE4, RNF141, RNF38, RNF6, ROBO1, ROBO2, RP2, RPAIN, RPGR, RPS6KA6, RRAS2, RTKN2, SCGB2A1, SCP2, SCYL2, SEC24A, SEC62, SEL1L3, SELENOT, SEMA3A, SEMA5A, SEMA6A, SENP7, SEPTIN3, SERP1, SESTD1, SETBP1, SETD7, SFI1, SGIP1, SGK3, SGMS2, SGTB, SH2D1B, SH3BGR, SH3TC2, SHISA3, SHISA6, SHISA9, SLC12A2, SLC16A12, SLC24A1, SLC25A23, SLC25A46, SLC2A13, SLC38A2, SLC39A9, SLC4A4, SLC5A10, SLC60A2, SLC7A11, SLC7A14, SMAD1, SMAD9, SMC5, SMURF2, SNAI2, SNAP91, SNTB2, SNX13, SOCS6, SORCS1, SOX5, SP4, SPARC, SPEN, SPIRE1, SPOCK3, SPOPL, SRA1, SRC, SRSF1, ST8SIA3, STAU2, STRIP2, STRN, SULT1E1, SUSD6, SYT13, TADA1, TADA2B, TAF4B, TARDBP, TASOR, TBK1, TC2N, TCF12, TCF24, TCF4, TDRD6, TEDDM1, TESK1, TFDP2, THAP12, THSD7A, TIAL1, TKTL1, TLCD4, TLL2, TMCC3, TMEM100, TMEM116, TMEM154, TMEM178B, TMEM236, TMEM33, TMEM47, TMEM69, TMPO, TMPRSS11D, TMPRSS15, TNFSF15, TNN, TNPO1, TNRC6B, TPR, TRAF3IP3, TRAPPC13, TRDN, TRIM33, TRIM36, TRIM4, TRIM71, TRPS1, TRPV3, TSC22D1, TTC39A, TTN, TUSC2, TXNDC16, U2SURP, UBE2D3, UBN2, UBR1, UFD1, UFL1, UMAD1, UNC80, UPF2, USP10, USP49, USP8, VAPA, VCAN, VIRMA, VSNL1, WASL, WDFY3, WDR36, WDR37, WDR47, WFDC13, WFDC5, WIPF1, WTAP, XRN2, YAF2, YME1L1, YTHDF2, YTHDF3, ZBTB11, ZBTB20, ZBTB24, ZC3H12B, ZCCHC10, ZCCHC14, ZEB1, ZFC3H1, ZFHX4, ZFYVE21, ZMAT3, ZMIZ1, ZMYM1, ZMYM2, ZNF112, ZNF14, ZNF148, ZNF197, ZNF275, ZNF281, ZNF326, ZNF426, ZNF451, ZNF507, ZNF608, ZNF648, ZNF652, ZNF680, ZNF763, ZNF793

Column: Table5.XLSX-hsa-miR-135b-Gene_Symbol
Caption: Click here for additional data file
Genes (93): ACIN1, ADAM10, ADNP, ASPN, ATP23, ATP2B4, BCL11A, BICD2, BRWD1, CAPS2, CCDC39, CLDN20, COL10A1, CREBL2, DONSON, EBF3, EFNA5, ELMOD2, FBXO28, GTF2A2, GTPBP2, GTSE1, HACD3, HNRNPR, ICOS, KCNC3, KCNS1, KDM7A, KIAA0232, KICS2, KIF16B, KMO, LILRB2, MBD6, MICALL2, MSL1, MSL2, MYEF2, NAALADL1, NAP1L1, NECTIN2, NUCLEOLIN, OPN3, OR7A5, P2RY13, PDCD4, PDZRN3, PGM2L1, PIP4K2C, PISD, PLPBP, PPCDC, RAB3B, RIBC1, ROBO1, RUFY2, SDK1, SHISA9, SIRPB1, SIX4, SLC22A10, SLC24A2, SLC45A2, SLC9A4, SLC9C1, SMU1, SNX5, SUPT6H, SYNM, TEK, TIMM23, TOP1, ULBP1, VGLL2, VPS45, WDR26, XKR9, ZBTB38, ZFAND5, ZNF117, ZNF138, ZNF208, ZNF253, ZNF257, ZNF493, ZNF506, ZNF676, ZNF680, ZNF716, ZNF730, ZNF732, ZNF737, ZNF99

Column: Table5.XLSX-hsa-miR-9-Gene_Symbol; Table5.XLSX-hsa-miR-9-3p-Gene_Symbol
Caption: Click here for additional data file
Genes (562): ABCC5, ACBD3, ACOT7, ACSL4, ACTL6A, ACVR2B, ADAM23, ADAM9, ADCY3, ADGRB3, ADIPOR1, ADRA2A, AGFG1, AHCYL1, AIF1L, AK9, AKAP17A, ALG6, AMOTL1, ANKFY1, ANLN, ANO5, AOX1, AP3M1, APAF1, APBB2, APP, ARFIP1, ARFRP1, ARHGAP5, ARID2, ARL4A, ARL5A, ARL8B, ARPP19, ASPH, ATP11A, ATP7A, ATXN3, AUTS2, B3GALNT2, BAZ2B, BCL10, BHLHE22, BICD2, BLCAP, BNIP3L, BOD1L1, C21orf91, C5orf24, CACUL1, CAPZA1, CARNMT1, CASP7, CASZ1, CBFA2T3, CBL, CCDC121, CCDC177, CCDC198, CCNA2, CCND2, CCSER1, CCSER2, CD109, CD302, CDH1, CDH2, CDK13, CDK6, CDKN1C, CEACAM6, CEMIP2, CEP170B, CEP41, CEP68, CERT1, CFAP161, CFL2, CGGBP1, CHM, CHRDL1, CLASP2, CLCN4, CLCN5, CNOT6, CNOT6L, CNTN1, CNTNAP5, COA5, COPS2, COX7A2L, CPA3, CPD, CPEB3, CPNE8, CR1, CREB1, CREB5, CREBRF, CRK, CRYBG1, CSDE1, CSGALNACT2, CSNK1G3, CUL3, CUX1, CXCL14, CXXC4, CYLD, CYYR1, DAB2, DAZAP1, DBT, DCAF12L2, DCBLD2, DCC, DCLK1, DCP1A, DCUN1D1, DCUN1D4, DENND4A, DFFA, DHX15, DLG1, DLG2, DLK1, DLX1, DMD, DMP1, DMXL1, DNAJA1, DNAJA2, DPY19L2, DR1, DRC8, DSC2, DSCC1, DUT, DYNC2H1, E2F1, E2F7, ECPAS, ECT2L, EDNRB, EGR3, EIF5A2, ELL2, ELOVL6, EMILIN2, ENPEP, ENY2, EPC2, EPN2, ERMN, ESM1, ESRRG, ETFA, ETNK1, F13A1, FAM117B, FAM135B, FAM91A1, FBXL3, FBXO11, FBXO28, FBXO33, FBXO42, FCGR2A, FIGN, FOXC1, FOXG1, FPGT, FSD1L, FZD3, GABPB2, GABRA1, GALR1, GATM, GCG, GIMAP7, GJB2, GLS, GMFB, GNPDA2, GNS, GOLGA1, GOT2, GPBP1, GPD1L, GPR17, GPR19, GRID2, GTPBP8, GXYLT1, HAPLN1, HERPUD1, HHEX, HIC2, HID1, HIPK2, HIPK3, HLCS, HMGA2, HMGN3, HSPA4, HSPH1, HYCC2, ICMT, ID4, IFT80, IGF1, IGF2, IGF2BP3, INSM1, IPO5, ITGB1, ITPRIPL2, ITSN2, JAZF1, KANK2, KAT2B, KCNJ2, KCNS3, KCTD9, KHDRBS2, KIAA0408, KIAA1217, KIF3A, KITLG, KLF13, KLHL15, KLLN, KRT12, LANCL1, LARS1, LATS1, LEPR, LHFPL3, LMO3, LPGAT1, LPIN3, LRP6, LRRC1, LRRC4, LRRTM1, LSM8, LY75-CD302, MAGI1, MAP3K1, MAP3K21, MB21D2, MBLAC2, MBTPS2, MDK, MEI4, MEX3D, MFAP3L, MGAT2, MICAL2, MIER1, MIER3, MINAR1, MINDY2, MINDY3, MLLT3, MMP16, MOB1A, MORC4, MPPED2, MRTFB, MSANTD4, MTBP, MTCL3, MTDH, MTMR12, MTMR6, MTSS1, MXI1, MYH10, MYO10, MYRF, MYT1L, MZT1, NAA15, NAA20, NAA35, NAA50, NDFIP1, NDUFA10, NEDD4L, NEGR1, NEUROG1, NEXMIF, NOX4, NPAS2, NQO2, NR4A3, NRP1, NRXN1, NSUN2, NTAQ1, NTNG1, NUFIP2, NUS1, NXT2, OLFM3, ONECUT1, ONECUT2, OPCML, OPRM1, OSBPL3, OSER1, OTUD7B, PAN3, PAQR3, PCDH15, PCDH19, PCDH7, PCDH9, PCDHA1, PCDHA10, PCDHA11, PCDHA12, PCDHA13, PCDHA2, PCDHA3, PCDHA4, PCDHA5, PCDHA6, PCDHA7, PCDHA8, PCDHAC1, PCDHAC2, PCGF5, PCMTD1, PCNX1, PCSK1, PDCD4, PDE10A, PDE1C, PDE4D, PDE8B, PDK1, PELI2, PFKM, PHC1, PHF3, PHIP, PHTF2, PIAS2, PID1, PIGK, PIK3CA, PIK3R1, PKHD1L1, PLCG1, PLEKHA5, PLXDC2, POLK, POU2F1, POU2F2, POU3F2, PPA1, PPAT, PPM1A, PPM1H, PPP1R12B, PPP2CA, PPP2R1B, PRDM11, PRKAA2, PRKAR1A, PRKRA, PRPS1, PRSS23, PRTG, PTCHD1, PTPN13, PTPRB, PURB, QKI, QSOX2, QTRT2, RAB14, RAI2, RANBP2, RAP1A, RAP2A, RAPGEF6, RAPGEFL1, RASA1, RASSF8, RBBP5, RBBP6, RBMS3, RBPJ, RCOR1, RELL1, RELT, REST, RETREG1, RETSAT, RIT1, RNF138, RNF168, RNF217, RPS6KA2, RREB1, RRP1B, RSBN1, RUNDC3B, RYR3, SAT1, SATB1, SATB2, SAV1, SCAI, SEC24A, SESN1, SESN3, SESTD1, SETD9, SFMBT1, SH3BGRL, SHCBP1, SHMT1, SIX6, SKIDA1, SLC10A7, SLC12A2, SLC15A2, SLC15A4, SLC17A5, SLC26A2, SLC35D3, SLC36A4, SLC44A1, SLC5A3, SLC60A2, SLC71A1, SLITRK6, SMARCA2, SMARCC1, SMARCD2, SMARCE1, SMNDC1, SNTB2, SNX31, SOCS4, SOD2, SORCS1, SOS2, SOX4, SPATA17, SPOPL, SPRED1, SPRED2, SREK1IP1, SRP19, ST3GAL1, STAG2, STC1, STIM2, STK24, STRIP2, STRN3, STX6, STXBP5, SYNE2, SYNJ1, SYT6, TANC2, TBC1D15, TBL1XR1, TCEA1, TENT4B, TESMIN, TFAP2B, TGFB2, TGFBR1, TGFBR2, TGM4, THUMPD3, TIAM1, TIPARP, TLE4, TMCC1, TMEM167B, TMEM255A, TMEM266, TMEM64, TNKS2, TNPO1, TPD52, TPD52L2, TPRG1L, TRABD2B, TRIM25, TRIM32, TRIM36, TSC22D4, TSHR, TSHZ2, TSPAN12, TTC8, U2SURP, UBE2H, UBE2Z, UBR3, UCHL1, UNKL, UPF2, USP46, USP51, UXS1, VASH2, VDAC1, VGLL3, VKORC1L1, VPS13B, VPS4B, WDR1, WDTC1, WNK3, WWTR1, XRN1, YAF2, YIPF5, YOD1, YTHDF1, ZBTB11, ZBTB33, ZBTB41, ZBTB44, ZC3H11A, ZC3H7B, ZCCHC2, ZCRB1, ZDHHC21, ZFHX3, ZFHX4, ZFP36L1, ZFYVE16, ZHX1, ZMAT3, ZNF148, ZNF214, ZNF281, ZNF292, ZNF304, ZNF316, ZNF512, ZNF615, ZNF664, ZNF704, ZNF713, ZNF85, ZNF90, ZNF99, ZSWIM6, ZWILCH

Column: Table5.XLSX-hsa-miR-183-Gene_Symbol
Caption: Click here for additional data file
Genes (357): ABHD10, ABI1, ABI3BP, ACOT13, ADCY2, ADGRL3, AEBP2, AFAP1, AKIRIN1, AMER2, AMTN, ANKDD1A, ANKRD29, ANKRD40, AP1S3, AQP4, ARID4B, ASB7, ASPH, ASPRV1, ATF2, ATP5MK, ATP6V1D, ATP8A2, AZIN1, B3GALT2, B4GALT6, BAG5, BEND4, BIRC6, BMP3, BOLL, C6orf89, CA1, CADM2, CAMK2N1, CAPZA2, CASTOR2, CC2D1B, CCDC50, CCDC82, CCDC91, CDC27, CDC42, CDH12, CDK13, CDK18, CDK6, CEACAM6, CEP350, CERS6, CFAP300, CGGBP1, CHIC1, CHM, CIMIP6, CLASP2, CLCN3, CLDN22, CLU, CLVS1, CNOT6L, CNTN3, COBL, COL12A1, COL19A1, COMMD2, CPNE8, CPXM2, CREBBP, CRIPT, CSGALNACT2, CSN2, CTNNB1, CYP26B1, CYP2C9, CYP4V2, DIP2B, DIS3, DLX4, DNAJA3, DPY19L3, DSC2, DYRK1A, EDEM3, EDIL3, EFEMP1, EIF4G1, EIF5A, ENKUR, ENTPD7, EPB41L4A, ERCC4, ERCC8, ESRP1, F2RL3, FABP4, FAM168A, FAM227B, FBXL2, FECH, FMO2, FNDC3A, FSTL5, FUT9, FZD4, GAB1, GAP43, GDAP2, GID8, GLIPR1, GLRA3, GLUD1, GLYATL2, GOLGA6L4, GOLT1B, GPR65, GREM1, GRIA3, GRIP1, GTF2A1, GUCY1A1, GUCY1A2, HENMT1, HNRNPC, HOOK3, HOXA1, HS3ST3B1, HSPA4L, HTR1F, HTR5A, HYDIN, IFIT1, IGFBP5, IGSF1, IL6ST, INO80D, INTS2, IRF2BPL, ITM2B, JRKL, KANSL1L, KCNC2, KCTD8, KCTD9, KDM5B, KIF20B, KIF3C, KLHL7, LACTB, LAMA2, LAPTM5, LGI2, LHFPL2, LHX9, LIN54, LINGO1, LPL, LRRTM2, LRRTM3, LSM12, LSMEM1, MAGEB2, MAN1A1, MANEA, MAP3K2, MAP3K20, MAPK1, MBIP, MBLAC2, MBNL3, MBTD1, MDGA2, MEX3A, MFSD6, MICAL2, MOB4, MON2, MSH4, MYO5A, NAALADL2, NCR3LG1, NDUFA12, NEGR1, NEUROD1, NFXL1, NFYB, NKAIN2, NOL4, NOTCH2, NOVA1, NQO1, NRK, NUBP1, NUDT4, OCLN, OLFM3, ONECUT2, OPN3, OR2L13, OSBPL11, OSBPL8, OSGIN2, P2RY10, PARP8, PDE10A, PDE1C, PDE8A, PECR, PEX5, PGM2L1, PHF3, PHLPP2, PI15, PIK3C2G, PKIB, PLCXD3, PLG, PLGLB1, PLGLB2, POLR1B, POLR3G, PPM1A, PPM1L, PPP3CB, PRB4, PRH2, PRLR, PRND, PROX1, PRSS23, PTBP3, PTGER3, PUM2, PWWP3B, PXDNL, PYGO1, RAB3GAP2, RAB5B, RAB5C, RALGPS2, RASA2, RBL2, REDIC1, RHBDD1, RICTOR, RIMKLB, RIMS2, RLIG1, RNF168, RNF5, RPGRIP1L, RPP14, RSAD2, SCN2A, SCN3A, SEMA3D, SF3B1, SGCZ, SHC3, SLC10A7, SLC12A2, SLC22A4, SLC25A40, SLC2A13, SLC35A3, SLC4A10, SLC71A1, SLCO1A2, SLITRK4, SMG1, SOCS4, SOS1, SPO11, SPOCK1, SPTBN1, SRSF1, STAM, STAM2, STEAP2, STK38L, SULF1, SULT6B1, SUSD1, SYCP2, TANK, TBCEL, TCEA1, TERB2, TET2, THAP2, THBS2, TLL1, TMEM126B, TMEM41A, TMEM97, TMPO, TNFRSF11B, TNFSF9, TPST1, TRIM44, TRPS1, UBE3A, UBXN4, UFL1, UGT2B28, ULBP1, USP3, USP32, USP38, USP42, USP53, VCPIP1, VIP, VPS13C, VSTM2A, VTA1, VWC2, WASHC4, WDR11, WDR20, WNK3, WNT5A, WT1, XKR5, ZBTB20, ZC3H12C, ZEB2, ZFPM2, ZNF100, ZNF117, ZNF138, ZNF189, ZNF254, ZNF257, ZNF28, ZNF468, ZNF486, ZNF492, ZNF493, ZNF506, ZNF516, ZNF519, ZNF57, ZNF623, ZNF626, ZNF652, ZNF674, ZNF716, ZNF737, ZNF80, ZNF816-ZNF321P, ZNF880, ZNF90, ZNF91, ZNF99, ZPLD1

Column: Table5.XLSX-hsa-miR-429-Gene_Symbol
Caption: Click here for additional data file
Genes (764): A1CF, AAK1, ACACA, ACADSB, ACVR1C, ACVR2B, ADAMTS3, ADCY2, ADCY9, ADH1B, ADIPOR2, ADRB2, AFF3, AFF4, AGFG1, AKAP7, ALDH1A1, ALG2, AMBRA1, AMFR, ANGEL2, ANK3, ANKRD33B, ANKRD40, ANKRD44, ANLN, ANO5, AP1AR, AP1S2, APOO, ARGLU1, ARHGAP20, ARHGAP6, ARHGEF17, ARID4B, ARIH1, ARL15, ARL2BP, ARL5A, ARMCX5-GPRASP2, ASAP1, ASH1L, ATAD2B, ATL2, ATP11C, ATP5F1B, ATP6V0A2, ATXN1, B3GLCT, B3GNT2, B4GALT6, B4GAT1, BAG5, BAG6, BAP1, BCL11B, BDP1, BICC1, BLCAP, BLOC1S6, BLTP3A, BNC2, BPTF, BRWD3, C11orf87, C15orf40, C19orf12, C4orf46, C5orf24, C6orf120, CAB39, CADM1, CALN1, CALU, CAMSAP2, CASK, CASP2, CASR, CASZ1, CATSPERT, CBL, CBX4, CCDC177, CCDC186, CCDC82, CCNE2, CCNJ, CCNYL1, CDC73, CDH11, CDH20, CDK17, CDR2, CDYL, CDYL2, CECR2, CEP350, CEP41, CEP85L, CEP97, CERS6, CERT1, CFL2, CHMP5, CHN2, CHRDL1, CHRM2, CHRNA6, CHSY1, CILK1, CKAP4, CLASP1, CLASP2, CLIC4, CLIP1, CLOCK, CLVS2, CNEP1R1, CNKSR3, CNN3, CNOT6, CNOT6L, CNOT9, CNST, CNTFR, CNTN1, COG6, COPS8, CORO1C, CPEB3, CPED1, CPPED1, CREBBP, CRH, CRKL, CRTAP, CSMD3, CSNK1G3, CTDSPL2, CTNND2, CUX1, CYP11B1, CYTH1, CYTH3, DACH1, DCAF17, DCBLD2, DCT, DCUN1D5, DDIT4L, DENND1B, DENND5A, DENND5B, DESI1, DGKA, DGKH, DIXDC1, DLC1, DNA2, DNAJB14, DNAJB5, DNAJB6, DNAJB9, DNAJC10, DNAJC3, DNMT3B, DOCK4, DPH6, DPY19L1, DPY19L3, DTNA, DUSP1, DZIP1, EDEM3, EFNA1, EFNB2, EGLN1, EHD1, EIF2B5, EIF4E2, EIF5B, ELAVL2, ELK3, ELK4, ELL2, ELMOD1, ELMOD2, ELOC, ENO4, ENOX2, EP300, EPHA5, EPS8, ERG, ERICH4, ERRFI1, ESRRG, ETS1, ETV5, EVI5, EXD2, EXOG, FAM227A, FAM227B, FAM81A, FAM8A1, FARP1, FASTKD3, FAT3, FBXO22, FBXO30, FBXO33, FBXW7, FERMT2, FEZ2, FHL1, FIGN, FIGNL2, FLI1, FLII, FLT4, FN1, FNDC3B, FOXF1, FOXG1, FOXN2, FRMD4A, FRMD4B, FRMD6, FSCN1, FSD1L, FSIP1, FSTL1, FUBP3, FUNDC1, FUT9, FYN, GAB1, GABBR2, GABPA, GABRB3, GARRE1, GAS2L3, GATA4, GEM, GIGYF1, GIT2, GJC1, GLCCI1, GLI3, GLRX3, GMFB, GNAI3, GNAQ, GOLGA1, GOLGA7, GPATCH2L, GPATCH8, GPM6A, GPR158, GPR173, GPR180, GPRASP2, GRAP2, GSTA4, GTF2E1, GTF3C4, GTPBP10, GUCY1A1, GXYLT1, HAPSTR1, HDAC9, HDHD2, HECTD2, HIPK1, HIPK3, HMBOX1, HMGB3, HNF1B, HNRNPD, HOOK1, HOOK3, HOXA5, HS2ST1, HS3ST1, HS3ST3A1, HSPA13, HTR2A, HYCC2, IER5, IGF2R, IGSF10, IKBKB, IKZF2, IMMP2L, INSM2, INTS8, IPO7, IPO8, IQCJ-SCHIP1, ITGA1, JAKMIP2, JAZF1, JCAD, JKAMP, JUN, KANK1, KANK2, KCND2, KCNMB1, KCNQ3, KCTD8, KDM7A, KDR, KDSR, KHDRBS1, KIF11, KIF14, KLF4, KLF6, KLHL29, KMT2C, KPNA4, KRT80, KYNU, LAMC1, LARP1B, LATS2, LBR, LCA5, LCORL, LEPR, LHFPL6, LIN7A, LMO7, LONRF2, LOX, LPAR1, LRP1, LRP1B, LRRC58, LRRC8A, MAGEC2, MAP2, MAP3K1, MAP4K3, MAP4K4, MAP4K5, MAPK7, MAPRE1, MARCHF6, MARCHF8, MARCKS, MARF1, MATR3, MBNL2, MBNL3, MBOAT2, MCFD2, MED13, MEX3B, MEX3D, MFAP5, MGAT2, MIB1, MIEF1, MIER3, MINDY2, MKLN1, MMD, MMGT1, MON2, MOSMO, MPDZ, MPRIP, MSANTD2, MSL2, MSN, MSTN, MTF2, MTMR6, MTMR9, MTSS2, MXD3, MXD4, MYB, MYZAP, N4BP2, NAB1, NANOS1, NAP1L5, NBR1, NCAM1, NCK2, NCOA2, NCOA4, NCOA7, NCS1, NDN, NDNF, NECTIN4, NEDD1, NFIA, NFIB, NFYA, NIN, NOG, NOTCH1, NOVA1, NOVA2, NPC1, NPM1, NR3C1, NR5A2, NRBP1, NRG1, NRXN1, NSD2, NTF3, NTRK2, NUDT4, NUFIP2, NUP160, NYAP1, OCLN, OPRM1, ORMDL3, OSBPL11, OSTM1, OTUD4, OXR1, PABIR3, PAG1, PAIP2, PAK6, PALM2AKAP2, PAPOLA, PARD3B, PCDH19, PCDH7, PCLAF, PCMTD1, PCNX1, PCSK2, PDIK1L, PDS5B, PGM2L1, PHACTR2, PHACTR3, PHC3, PHEX, PHF21B, PHF6, PHTF2, PI4K2B, PI4KB, PICALM, PIK3CA, PIKFYVE, PIM2, PITPNM3, PKD1, PKIA, PLCL1, PLK2, PLOD2, PLPP3, PLPPR4, PLS3, PLXNC1, PMAIP1, PNISR, POGLUT2, POLK, PPARA, PPFIA1, PPHLN1, PPM1B, PPM1E, PPM1F, PPP1CB, PPP1R10, PPP1R18, PPP1R9A, PPP1R9B, PPP2CA, PPP2R1B, PPP2R5E, PPP4R2, PPWD1, PRDM1, PRDM16, PRKACB, PRKAR1A, PRKG1, PRKN, PROK2, PRTG, PSAT1, PSIP1, PSTPIP2, PTAR1, PTBP3, PTGER2, PTHLH, PTPN12, PTPN14, PTPN21, PTPN22, PTPRZ1, PUM2, QKI, RAB11FIP2, RAB21, RAB8B, RABIF, RANBP10, RANBP9, RAP1B, RAP2C, RAPGEF2, RASA2, RASSF8, RBFOX1, RBFOX2, RBFOX3, RBM26, RBSN, RDH10, RDX, RECK, REEP1, RFTN2, RGL1, RHOT1, RIC1, RIMKLB, RIMS2, RIPK2, RND3, RNF169, RNF180, RNF19A, RNF2, RNF38, RNF5, RO60, ROBO2, ROCK2, RPRD1A, RPS6KA3, RPS6KB1, RRAS2, RRP15, RSPRY1, RSRC2, RTF1, RTKN2, RUSC2, S100PBP, SANBR, SASH1, SBF1, SBSPON, SCAI, SCAMP1, SCD, SCN5A, SCN8A, SCRT2, SDC2, SEC23A, SEC24A, SECISBP2L, SEMA3F, SEMA6D, SERINC1, SERPINI1, SESN1, SESN3, SFXN1, SGCE, SGIP1, SH3GL1, SHCBP1, SHOX2, SHROOM2, SIKE1, SIRAL1, SIX1, SIX3, SLC14A1, SLC15A5, SLC16A2, SLC1A2, SLC24A4, SLC25A36, SLC30A7, SLC35A2, SLC35B4, SLC35E2B, SLC38A2, SLC39A14, SLC39A8, SLC4A4, SLC4A7, SLC6A1, SLC6A11, SLC6A15, SLF2, SLIT2, SLITRK1, SLK, SLTM, SMARCD1, SNAP25, SNRPB2, SNX16, SOX1, SOX2, SPAG9, SPTSSA, SRF, SRGAP1, SRI, SRP72, STAM2, STK4, STRADB, STRN, STX17, STXBP6, STYX, SULF1, SUPT20H, SUSD5, SUZ12, SWAP70, SYDE1, SYNC, SYNCRIP, SYNJ1, SYVN1, TAF12, TAF4, TAF9B, TAP2, TBC1D12, TBC1D22B, TBCA, TBCK, TBK1, TBL1XR1, TBX18, TCAIM, TENT4B, TFAP2A, TFPI, THAP1, THAP2, THSD7A, TIAL1, TIFA, TIMP2, TLCD5, TLL2, TLN1, TLN2, TM7SF3, TMA16, TMBIM4, TMEFF2, TMEM135, TMEM164, TMEM17, TMEM170A, TMEM170B, TMEM245, TMEM33, TMOD3, TMX1, TMX4, TOB1, TOGARAM1, TP73, TRAPPC8, TRHDE, TRIM23, TRIM33, TRIM71, TRMT9B, TSC22D1, TSC22D2, TSSK1B, TUBB, UBA6, UBAC2, UBE2D1, UBE2I, UBE2R2, UBE2W, UBQLN1, UBXN8, ULK2, UNC80, USP18, USP25, USP27X, USP43, USP6NL, UTY, VASH1, VASH2, VAT1L, VEGFA, VLDLR, WAPL, WASF1, WASF3, WDR82, WDR91, WIPF1, WNT16, WWC3, XG, XKR4, XKR6, XKR8, YAP1, YPEL1, YPEL2, YTHDF3, YWHAB, YWHAG, ZBTB10, ZBTB20, ZBTB35, ZBTB38, ZC3H4, ZC3H6, ZCCHC24, ZDHHC17, ZDHHC21, ZEB1, ZEB2, ZFAND6, ZFHX4, ZFPM2, ZFR, ZFTA, ZFX, ZFY, ZKSCAN8, ZMAT3, ZNF217, ZNF224, ZNF302, ZNF326, ZNF532, ZNF557, ZNF697, ZNF711, ZSWIM4, ZYG11B

Column: Table5.XLSX-hsa-miR-449a-Gene_Symbol
Caption: Click here for additional data file
Genes (495): ABCD1, ABR, ABTB3, ACBD3, ACE, ACSL1, ACSL4, ACVR2B, ADAM10, ADAM22, ADD2, ADGRG2, ADIPOR2, ADO, ADRA1D, AFF4, AGO4, AHCYL2, AK4, AKAP6, AKIP1, ALCAM, ALDOA, ALG13, AMER1, AMER2, ANHX, ANK2, ANK3, ANKRD52, ANKS1A, ANP32A, AP1S2, AP4B1, ARHGAP1, ARHGAP26, ARHGDIB, ARHGEF33, ARID4A, ARID4B, ASB1, ASB4, ASIC2, ASPHD2, ATG4B, ATG5, ATMIN, ATP6V0B, AXL, BAZ2A, BCL11B, BCL2L13, BCL6, BMP3, BNC2, BRINP1, BRPF3, BTBD18, C14orf132, C3orf70, CA10, CA7, CACNA1C, CACNA1E, CACNB3, CAMK4, CAMTA1, CAPN6, CASP2, CBFA2T3, CBFB, CBX3, CCDC85A, CCN5, CCNE2, CD47, CDC25A, CDH13, CDH4, CDH9, CDK6, CDS2, CELF3, CERS6, CFAP418, CHM, CHMP7, CLCN3, CLOCK, CNOT6, CNTN2, CNTNAP2, COL26A1, COL5A2, CORO1C, CPEB3, CPLX2, CR2, CREB3L2, CSF1R, CSRNP3, CTDSP2, CTNND2, CUEDC1, CXCL10, CYREN, DAAM1, DAGLA, DCAF7, DCX, DDX17, DGKH, DGKZ, DIXDC1, DLL1, DMAC2L, DMWD, DNAJC16, DNM1L, DORIP1, DPP3, DPYSL4, DUOXA1, E2F3, E2F5, EDAR, EIF2S2, ELL2, ELMOD1, EME1, EML5, ENAM, EPHA4, EPN2, EPS15L1, ERC1, ERGIC1, ERLIN1, ESYT3, FAM107A, FAM117B, FAM120AOS, FAM167A, FAM219A, FAM76A, FAT4, FBXO30, FGD6, FGF23, FKBP1B, FLOT2, FOXJ2, FOXN2, FOXN3, FOXP1, FRA10AC1, FRK, FRMD5, FUT8, FUT9, GABRA3, GALNT7, GAS1, GINS3, GLCE, GMFB, GMNC, GOLPH3L, GP5, GPR158, GPR22, GREM2, GRM7, H6PD, HCN3, HK1, HNF4A, HS2ST1, HSPA1B, HTR2C, IGF2BP3, IGSF3, IL6R, ILDR2, INA, IQGAP3, IRAK2, IRGQ, ISY1, ISY1-RAB43, JADE2, JAG1, JAKMIP1, JCAD, JMJD1C, KALRN, KCNA2, KCNA6, KCNH7, KCNK3, KDM5D, KIAA0825, KIAA1217, KITLG, KLF4, KMT5B, KY, LDHA, LEF1, LELP1, LGR4, LHX2, LILRA1, LIMD2, LIN28B, LMAN1, LMAN2L, LRRC40, LRRC46, LRRTM2, LYST, LZTS3, MAP2K1, MAP7D3, MARCHF8, MBLAC1, MCFD2, MCIDAS, MCTP1, MDM4, MED8, MET, METAP1, MEX3C, MGAT4A, MGAT5B, MLLT1, MLLT3, MMAB, MOAP1, MPP2, MPV17L2, MRPL10, MSL2, MSTN, MTCL2, MTMR10, MYB, MYCN, MYH9, MYRIP, MYT1, NAPEPLD, NAV1, NAV3, NCDN, NCEH1, NDST1, NECTIN1, NFE2L1, NISCH, NOL10, NOS1AP, NOTCH1, NOTCH2, NPNT, NR4A2, NRIP3, NRN1, NSD1, NUMBL, OAZ2, OLFML1, OLIG3, OR2H1, ORAI3, OSGIN2, OXSR1, P2RY14, PACS1, PAX5, PDE7B, PDGFRA, PDXK, PEA15, PEAK1, PEG10, PER2, PGM1, PIP5K1A, PITPNC1, PKP4, PLAG1, PLCB1, PLEKHH2, PLOD1, PLPP5, PNOC, POFUT4, POGZ, POU2F1, POU3F3, PPARGC1B, PPDPFL, PPFIA1, PPM1A, PPP1R10, PPP1R11, PPP1R14D, PPP1R16B, PPP2R3A, PPP2R5A, PRDM11, PRKAG1, PRKCB, PRKCQ, PRKD1, PROX1, PTGIS, PTPN2, PTPN4, PURB, RAB21, RAB43, RAD9B, RALGPS1, RALGPS2, RAP1GDS1, RASL12, RCAN1, RDH11, RELN, RFX3, RGS17, RIMS3, RNASEL, RNF144B, RNF38, ROCK1, RPGRIP1L, RPS6KA4, RPS6KL1, RRAGC, RRAS, RTL6, RTL8A, RTN4, RTN4RL1, RUFY2, RUSF1, S1PR2, S1PR3, SACK1A, SAMD12, SAR1A, SATB2, SCML2, SCN2B, SDK2, SDR9C7, SEMA4B, SEMA4C, SEMA4F, SEPTIN3, SERPINF2, SF3B3, SFT2D1, SGPP1, SGSM2, SGTA, SH3PXD2A, SHANK3, SHISA7, SHKBP1, SHOC2, SIDT1, SIDT2, SIRT1, SLC25A27, SLC25A35, SLC27A4, SLC2A4RG, SLC35G2, SLC37A3, SLC38A12, SLC44A2, SLC4A7, SLC6A1, SLC6A17, SLCO2A1, SMAD4, SMIM15, SNAI1, SNTB2, SNX12, SNX15, SNX17, SNX9, SOCS7, SPICE1, SPRED1, SRPRA, SSX5, STAB2, STK38L, STRN3, STX17, STX1A, SUCO, SURF4, SVOP, SYNC, SYNJ1, SYT1, SYT9, TAF4B, TAF5, TANC2, TASOR, TBCK, TBL1XR1, TENT5A, TFCP2L1, TGFBRAP1, TGIF2, THSD4, TM9SF3, TMCC3, TMEM109, TMEM164, TMEM184B, TMEM200B, TMEM250, TMEM255A, TMEM59L, TMEM72, TMEM74, TMEM79, TNFSF14, TNRC18, TNRC6B, TOB2, TP53INP2, TPCN2, TPD52, TPD52L3, TPPP, TRANK1, TRIM67, TSN, TTC19, TUBGCP3, UBL4A, UBN2, UBP1, UCN2, UCP3, UHRF2, ULBP2, UNC13C, USF1, USP31, USP54, VAMP2, VAT1, VCL, VPS37B, VWA5B2, WASF1, WIPI2, WSCD2, XBP1, XPO5, XYLT1, YTHDC1, YY1, ZBTB20, ZBTB9, ZCCHC17, ZDHHC16, ZDHHC17, ZDHHC23, ZFHX4, ZHX2, ZMYM4, ZMYND11, ZNF16, ZNF281, ZNF282, ZNF304, ZNF551, ZNF641, ZNF644, ZNF844, ZYG11B

Column: Table5.XLSX-hsa-miR-200c-Gene_Symbol
Caption: Click here for additional data file
Genes (761): A1CF, AAK1, ACACA, ACADSB, ACVR1C, ACVR2B, ADAMTS3, ADCY2, ADCY9, ADH1B, ADIPOR2, ADRB2, AFF3, AFF4, AGFG1, AKAP7, ALDH1A1, ALG2, AMBRA1, AMFR, ANGEL2, ANK3, ANKRD33B, ANKRD40, ANKRD44, ANLN, ANO5, AP1AR, AP1S2, APOO, ARGLU1, ARHGAP20, ARHGAP6, ARHGEF17, ARID4B, ARIH1, ARL15, ARL2BP, ARL5A, ARMCX5-GPRASP2, ASAP1, ASH1L, ATAD2B, ATL2, ATP11C, ATP5F1B, ATP6V0A2, ATXN1, B3GLCT, B3GNT2, B4GALT6, B4GAT1, BAG5, BAG6, BAP1, BCL11B, BDP1, BICC1, BLCAP, BLOC1S6, BLTP3A, BNC2, BPTF, BRWD3, C11orf87, C15orf40, C19orf12, C4orf46, C5orf24, C6orf120, CAB39, CACUL1, CADM1, CALN1, CALU, CAMSAP2, CASK, CASP2, CASR, CASZ1, CATSPERT, CBL, CBX4, CCDC177, CCDC186, CCDC82, CCNE2, CCNJ, CCNYL1, CDC73, CDH11, CDH20, CDK17, CDR2, CDYL, CDYL2, CECR2, CEP350, CEP41, CEP85L, CEP97, CERS6, CERT1, CFL2, CHMP5, CHN2, CHRDL1, CHRM2, CHRNA6, CHSY1, CILK1, CKAP4, CLASP1, CLASP2, CLIC4, CLIP1, CLOCK, CLVS2, CNEP1R1, CNKSR3, CNN3, CNOT6, CNOT9, CNST, CNTFR, CNTN1, COG6, COPS8, CORO1C, CPEB3, CPED1, CPPED1, CREBBP, CRH, CRKL, CRTAP, CSMD3, CSNK1G3, CTDSPL2, CTNND2, CUX1, CYP11B1, CYTH1, CYTH3, DACH1, DCAF17, DCBLD2, DCT, DCUN1D5, DDIT4L, DENND1B, DENND5A, DENND5B, DESI1, DGKA, DGKH, DIXDC1, DLC1, DNA2, DNAJB14, DNAJB5, DNAJB6, DNAJB9, DNAJC10, DNAJC3, DNMT3B, DOCK4, DPH6, DPY19L1, DPY19L3, DTNA, DUSP1, DZIP1, EDEM3, EFNA1, EFNB2, EGLN1, EHD1, EIF2B5, EIF4E2, EIF5B, ELAVL2, ELK3, ELK4, ELL2, ELMOD1, ELMOD2, ELOC, ENO4, ENOX2, EP300, EPHA5, EPS8, ERG, ERICH4, ERRFI1, ESRRG, ETS1, ETV5, EVI5, EXD2, EXOG, FAM227A, FAM227B, FAM81A, FAM8A1, FARP1, FASTKD3, FAT3, FBXO22, FBXO30, FBXO33, FBXW7, FERMT2, FEZ2, FHL1, FIGN, FIGNL2, FLI1, FLII, FN1, FNDC3B, FOXF1, FOXG1, FOXN2, FRMD4A, FRMD4B, FRMD6, FSCN1, FSD1L, FSIP1, FSTL1, FUBP3, FUNDC1, FUT9, FYN, GAB1, GABBR2, GABPA, GABRB3, GARRE1, GAS2L3, GATA4, GEM, GIGYF1, GIT2, GJC1, GLCCI1, GLI3, GMFB, GNAI3, GNAQ, GOLGA1, GOLGA7, GPATCH2L, GPATCH8, GPM6A, GPR158, GPR173, GPR180, GPRASP2, GRAP2, GSTA4, GTF2E1, GTF3C4, GTPBP10, GUCY1A1, GXYLT1, HAPSTR1, HDAC9, HDHD2, HECTD2, HIPK1, HIPK3, HMBOX1, HMGB3, HNF1B, HNRNPD, HOOK1, HOOK3, HOXA5, HS2ST1, HS3ST1, HS3ST3A1, HSPA13, HTR2A, HYCC2, IER5, IGF2R, IGSF10, IKBKB, IKZF2, IMMP2L, INSM2, INTS8, IPO7, IPO8, IQCJ-SCHIP1, ITGA1, JAKMIP2, JAZF1, JCAD, JKAMP, JUN, KANK1, KANK2, KCND2, KCNMB1, KCNQ3, KCTD8, KDM7A, KDR, KDSR, KHDRBS1, KIF11, KIF14, KLF4, KLF6, KLHL29, KMT2C, KPNA4, KRT80, KYNU, LAMC1, LARP1B, LATS2, LBR, LCA5, LCORL, LEPR, LHFPL6, LIN7A, LMO7, LONRF2, LOX, LPAR1, LRP1, LRP1B, LRRC58, LRRC8A, MAGEC2, MAP2, MAP3K1, MAP4K3, MAP4K4, MAP4K5, MAPK7, MAPRE1, MARCHF6, MARCHF8, MARCKS, MARF1, MATR3, MBNL2, MBNL3, MBOAT2, MCFD2, MED13, MEX3B, MEX3D, MFAP5, MGAT2, MIB1, MIEF1, MIER3, MINDY2, MKLN1, MMD, MMGT1, MON2, MOSMO, MPDZ, MPRIP, MSANTD2, MSL2, MSN, MSTN, MTF2, MTMR6, MTMR9, MTSS2, MUL1, MXD3, MXD4, MYB, MYZAP, N4BP2, NAB1, NANOS1, NAP1L5, NBR1, NCAM1, NCK2, NCOA2, NCOA4, NCOA7, NCS1, NDN, NDNF, NECTIN4, NEDD1, NFIA, NFIB, NFYA, NIN, NOG, NOTCH1, NOVA1, NOVA2, NPC1, NPM1, NR3C1, NR5A2, NRBP1, NRG1, NRXN1, NTF3, NTRK2, NUDT4, NUFIP2, NUP160, NYAP1, OCLN, OPRM1, ORMDL3, OSBPL11, OSTM1, OTUD4, OXR1, PABIR3, PAG1, PAIP2, PAK6, PALM2AKAP2, PAPOLA, PARD3B, PCDH19, PCDH7, PCLAF, PCMTD1, PCSK2, PDIK1L, PDS5B, PGM2L1, PHACTR2, PHACTR3, PHC3, PHEX, PHF21B, PHF6, PHTF2, PI4K2B, PI4KB, PICALM, PIK3CA, PIKFYVE, PIM2, PITPNM3, PKD1, PKIA, PLCL1, PLK2, PLPP3, PLPPR4, PLS3, PLXNC1, PMAIP1, PNISR, POGLUT2, POLK, PPARA, PPFIA1, PPHLN1, PPM1B, PPM1E, PPM1F, PPP1CB, PPP1R10, PPP1R18, PPP1R9A, PPP1R9B, PPP2CA, PPP2R1B, PPP2R5E, PPP4R2, PPWD1, PRDM1, PRDM16, PRKACB, PRKAR1A, PRKG1, PRKN, PROK2, PRTG, PSAT1, PSIP1, PSTPIP2, PTAR1, PTBP3, PTGER2, PTHLH, PTPN12, PTPN14, PTPN21, PTPN22, PTPRZ1, PUM2, QKI, RAB11FIP2, RAB21, RAB8B, RABIF, RANBP10, RANBP9, RAP1B, RAP2C, RAPGEF2, RASA2, RASSF6, RASSF8, RBFOX1, RBFOX2, RBFOX3, RBM26, RBSN, RDH10, RDX, RECK, REEP1, RFTN2, RGL1, RHOT1, RIC1, RIMKLB, RIMS2, RIPK2, RND3, RNF169, RNF180, RNF19A, RNF2, RNF38, RNF5, RO60, ROBO2, ROCK2, RPRD1A, RPS6KA3, RPS6KB1, RRAS2, RRP15, RSPRY1, RSRC2, RTF1, RTKN2, RUSC2, S100PBP, SANBR, SASH1, SBF1, SBSPON, SCAI, SCAMP1, SCD, SCN5A, SCN8A, SCRT2, SDC2, SEC23A, SEC24A, SECISBP2L, SEMA3F, SEMA6D, SERINC1, SERPINI1, SESN1, SESN3, SFXN1, SGCE, SGIP1, SH3GL1, SHCBP1, SHOX2, SHROOM2, SIKE1, SIRAL1, SIX1, SIX3, SLC14A1, SLC15A5, SLC16A2, SLC1A2, SLC24A4, SLC25A36, SLC30A7, SLC35A2, SLC35B4, SLC35E2B, SLC38A2, SLC39A14, SLC39A8, SLC4A4, SLC4A7, SLC6A1, SLC6A11, SLC6A15, SLF2, SLIT2, SLITRK1, SLK, SLTM, SMARCD1, SNAP25, SNRPB2, SNX16, SOX1, SOX2, SPAG9, SPTSSA, SRF, SRGAP1, SRI, SRP72, STK4, STRADB, STRN, STX17, STXBP6, STYX, SULF1, SUPT20H, SUSD5, SUZ12, SWAP70, SYDE1, SYNC, SYNCRIP, SYNJ1, SYVN1, TAF12, TAF4, TAF9B, TAP2, TBC1D12, TBC1D22B, TBCA, TBCK, TBK1, TBL1XR1, TBX18, TCAIM, TENT4B, TFAP2A, TFPI, THAP1, THAP2, THSD7A, TIAL1, TIFA, TIMP2, TLCD5, TLL2, TLN1, TLN2, TM7SF3, TMA16, TMBIM4, TMEFF2, TMEM135, TMEM164, TMEM17, TMEM170A, TMEM170B, TMEM245, TMEM33, TMOD3, TMX1, TMX4, TOB1, TOGARAM1, TP73, TRAPPC8, TRHDE, TRIM23, TRIM33, TRIM71, TRMT9B, TSC22D1, TSC22D2, TSSK1B, TUBB, UBA6, UBAC2, UBE2D1, UBE2I, UBE2R2, UBE2W, UBQLN1, UBXN8, ULK2, UNC80, USP18, USP25, USP27X, USP43, USP6NL, UTY, VASH1, VASH2, VAT1L, VEGFA, VLDLR, WAPL, WASF1, WASF3, WDR82, WDR91, WIPF1, WNT16, WWC3, XG, XKR4, XKR6, XKR8, YAP1, YPEL1, YPEL2, YTHDF3, YWHAB, YWHAG, ZBTB10, ZBTB20, ZBTB35, ZBTB38, ZBTB8A, ZC3H4, ZC3H6, ZCCHC24, ZDHHC17, ZDHHC21, ZEB1, ZEB2, ZFAND6, ZFHX4, ZFPM2, ZFR, ZFTA, ZFX, ZFY, ZKSCAN8, ZMAT3, ZNF217, ZNF224, ZNF302, ZNF326, ZNF532, ZNF557, ZNF697, ZNF711, ZSWIM4, ZYG11B
